Source: Rummagene, which extracts columns of genes from supplementary tables. Genes are given as human symbols even where the study used another organism, and not in the table's order.

Genes (6): CPT1A, EP300, GAPDH, KAT2A, SIRT5, SIRT7
Column: biol-2022-0785.nxml-Table_1-Gene_name

Paper: PMC10997078
